Source: Rummagene, which extracts columns of genes from supplementary tables. Genes are given as human symbols even where the study used another organism, and not in the table's order.

Genes (5): C5 C3 C4A C2 C6
Column: 12913_2025_Article_12563.nxml-Table_2-No

Paper: PMC11916321
